Paper: PMC3402487
Source: Rummagene, which extracts columns of genes from supplementary tables. Genes are given as human symbols even where the study used another organism, and not in the table's order.

Column: pone.0041292.s003.xlsx-Sheet1-Gene_symbol
Caption: complete list of the NEM signature genes and their p values are available in **Table S1**  NEM signature genes and their p values. (XLSX)  Click here for additional data file
Genes (485): B4GALT3, CCNB1, SORL1, PSMA2, PRKCE, LDLRAP1, HAT1, UQCRC2, CDC42SE1, CIAO1, CDH1, PWP1, RPS19, CD46, ADORA1, FNTB, MCRS1, ERCC6, ZMYM4, LAMB3, MGP, TIMM17A, KIT, PREX2, FCN1, SPDYA, EFS, PROS1, TGFBR2, HTR5A, KLF5, LIFR, ARAP3, ROR1, CA2, CNTN4, SNRPB2, CAMK2G, AKAP12, MAPK9, TRRAP, G3BP2, DEAF1, XPNPEP1, HES1, SREBF2, S100A3, KALRN, CCNF, MYLK3, HAPLN1, SCOC, CTNND2, PDGFD, CXCL10, CATSPERT, TMX1, TP53, POLA1, FZD4, CIRBP, ACACA, TXN, TNIK, HPS3, ADAM29, VDR, OVGP1, P2RY14, EYA4, DAPK3, CDC42BPB, AKAP6, PKNOX1, LMO7, DCC, RPLP2, PPARG, LRP2, SUMO2, TRIM33, PAK3, TENT5A, IRS4, SPTBN2, PER1, EDA, NCAPH, AHI1, RPL38, FERD3L, ATG5, CUBN, CAMKK2, AURKA, KCNAB1, TTLL3, SYT17, RARB, ATF2, YWHAH, GZMB, SEC63, RRM2B, ARHGEF1, PHKG1, AGXT, AK1, ADCY8, DHRS2, MAP2K4, HR, TLK1, SLC11A2, ZNF148, KITLG, ERBB4, DNAH3, EPM2A, CAMLG, TRIM2, LAMC1, AKAP9, MSH6, SCEL, RORA, RPN2, NINL, MAD2L1, RALGDS, STK32C, TIAM1, MMP13, PTPRS, PTPRU, FOXJ3, ACKR3, RASAL2, GHRHR, ETS2, RPS6KA2, CACNB1, KCND3, PTPRN2, SDCBP2, WNK1, GSE1, MYO1B, CRB1, SEC62, PIM1, BMP2, RBM10, NF1, MLF2, LRRC47, TBK1, HCFC1, SYT9, OSBP, RASSF2, MITD1, EEF2K, SMAD2, CENPH, PTPRT, RPS20, PRKCZ, SLC22A9, GBP1, IL6ST, ITM2A, ROS1, GUCY1A2, ADARB2, DDIT3, MLH1, CSN3, PTPRD, PSAT1, HMMR, RET, NUFIP1, PQBP1, SYNE1, CALM1, AMPD1, KDR, TSPAN7, TNNI3K, SLC29A1, NRG2, CLIC2, APOC1, CTNNB1, JAKMIP1, PRKCH, PRPS1, THRAP3, SAV1, BMPR1A, CBFA2T3, BRF1, PKHD1, ZEB2, FLCN, ANAPC4, PCSK2, GTF3C5, PRKG2, ANXA2, RASGRF2, STAT2, SCNN1G, DNALI1, CD93, TGM2, RNF182, LZTS2, NEK2, SPRY4, RAD54B, PHIP, NEK11, UNC13B, RPS11, ACAP1, BACE1, ELK4, MUTYH, PTPRN, TCF7L2, CHUK, PRIMA1, NPBWR2, RUNX1T1, EVC2, RALGAPB, ADAM19, FNTA, KRT20, ABCC9, BRI3, STX7, NCDN, EPPK1, MAP2, GALNS, SACS, TRAF3IP3, BABAM2, TCF3, PRF1, ABCE1, PIK3CA, EPHA7, ANK2, BMP6, GRM1, COL3A1, SET, DMD, ZNF232, FGFR3, ARL1, NFATC1, MSH4, GNAS, CNTN1, BRAF, CCAR1, CNPY2, NME7, TUBB2A, PAK5, SMTN, RPS10, ROR2, CDC14A, RAB38, TNPO1, TNFRSF11A, DSCAML1, GSPT1, EGR1, ZNHIT1, CAMK2B, PCP4, LRP1, STK40, SAR1A, GABPB1, CD24, KMT2C, FBXW7, CAD, TP63, P2RX7, SPP1, MTHFD1L, LIG3, NDEL1, IDO1, CACNB2, FBXO30, INSIG2, PBXIP1, CDH17, CIC, RPL27, ABCA1, WWOX, ZNF410, PPP2R1B, RIPK1, XRCC1, ANG, CSNK1A1L, FNIP1, EIF2S2, RPL27A, PAOX, IGFBP1, GTF2B, COL4A6, APOB, EPHA3, CAPG, MLH3, MAP2K7, PDHB, KRAS, PZP, WRN, RAB5C, ZFC3H1, TCOF1, PSMC5, MCM3AP, UBE2L3, LIG1, SNRNP200, MT-ND4, TPX2, TYK2, BCL11B, DSTN, TLR9, CUX1, ARHGEF10L, PKN1, NID1, CDK10, DLGAP5, SNU13, BLK, PSMD9, PRKCB, PRKD1, CTSA, MAP1B, CSE1L, CALR, BSG, VPS18, TFEC, RPS6KB1, PSMC1, PDILT, IER3IP1, EVL, DPEP1, IGFBP3, APC, H1-5, PTPRJ, PFKL, RHEB, PRTN3, RBMS1, UGGT1, PBK, RNASE2, CLSTN3, TSKS, THOC2, MATK, F5, PRKCQ, CXCL13, EP300, RTN4, INTS13, DNAJB9, BUB1, FOXH1, SMYD2, MKRN3, CHEK2, SCNN1B, SLCO1B3, QKI, ARAF, CORO1B, HLA-C, DLG3, NRAS, CXCL11, PRG2, FAS, WHRN, PDLIM5, SP1, PHKB, RPS5, NQO1, MCC, BUB1B, ATF6B, TAF1, ASB13, CNKSR2, PSMC2, EPHB6, PAN2, CRABP1, EIF3D, MCF2L2, GLI3, DCTD, RALGAPA2, RPL37A, CFH, CDK8, SETBP1, SF3A1, MSH2, TFG, SLC4A4, BCAS2, IFT172, ATM, PPP2R2A, NR3C2, MARK4, EXT2, ATP2B4, NOS3, ACIN1, ADORA3, TACC2, STMN4, EXOC4, CAMKV, LEF1, TEX11, GRID2, CHD2, LDB1, ACTB, SLCO1A2, MAP2K3, FOXO1, HEYL, MMP2, SACM1L, GRK2, KCNQ5, ARFGEF1, NUCB1, SHANK1, IRAK3, LAT, FCN2, METTL9, POLD3, TNFRSF9, CITED2, MORC4, COPS8, SCN3B, CXCL9, PADI4, EIF4G1, GABRA6
